Paper: PMC7718953
Gene lists read by software from the paper's tables and supplementary files (Rummagene). Names were converted to human gene symbols, whatever the organism studied; row order is not kept.

Column: MOL2-14-3007-s001.docx-1-Gene_name
Caption: against TRIP13 (Systembio, Palo Alto, CA, USA). TRIP13 shRNA sequences are given in Table **S1**  Fig. S1. TRIP13 mRNA expression in CRCs. Fig. S2. TRIP13 protein overexpression in CRCs is independent of pathologic stage, patient's race, gender and age. Fig. S3. Wound‐healing assay performed to assess migration of CRC cells. Fig. S4. TRIP13 knockdown lowers CRC metastasis. Fig. S5. TRIP13 knockdown decreases metastasis of HT29p53‐mut,MSS cells. Fig. S6. TRIP13 knockdown decreases metastasis of HCT116p53‐wt,MSI cells. Fig. S7. Heat‐map showing overexpression of TRIP13 downstream targets. Table S1. List of shRNA sequences used in this study. Table S2. List of qPCR Primer sequences used in this study. Table S3. List of antibodies used in this study  Click here for additional data file
Genes (6): ACTB COL6A3 KLK7 SHC3 TREM2 TRIP13
